Paper: PMC11282153 (part 2 of 2)
Gene lists read by software from the paper's tables and supplementary files (Rummagene). Names were converted to human gene symbols, whatever the organism studied; row order is not kept.

Column: 11_2024_1901_MOESM5_ESM.xlsx-UC_vs_UC_TNFα_TGFβ1-PMEPA1
Genes (880): ABAT ABCA3 ABCG1 ABHD2 ABLIM2 ABLIM3 ABTB2 ACAT2 ACHE ACKR4 ACLY ACOX1 ACSL5 ACSS2 ACVRL1 ADAM19 ADAM22 ADAMTS9 ADTRP AGAP5 AGPAT4 AHCYL2 AHNAK2 AK7 AKAP12 AKR1B1 ALOX15B AMIGO2 AMOT AMZ1 ANKRD29 ANKRD33B ANO9 ANTXR2 ANXA2 ANXA4 ANXA5 ANXA8 AOAH AP3B2 APLF APOBEC3D APOE APOL1 APOL6 AREG ARHGAP22 ARHGAP31 ARHGEF28 ARID3B ARL14 ARL4A ARL4C ARMH4 ARNT2 ARRDC3 ARSI ARSJ ASB9 ASPHD2 ATF5 ATP10D ATP1A4 ATP1B1 ATP2B4 ATP9A AXIN2 B3GALT5 B3GAT2 B4GALNT2 B4GALNT3 BAMBI BCL3 BDKRB1 BEAN1 BHLHE40 BICDL1 BIRC3 BMAL2 BMP2 BMX BPGM BTC BTN2A2 C1QTNF1 C2CD4A C2CD4D C3 C3orf52 C4BPB C5orf15 CACNB1 CAMK1G CAPG CARD11 CARMIL3 CAV2 CAVIN1 CAVIN3 CBS CCDC102A CCDC71L CCDC9B CCL2 CCL20 CCL22 CCL24 CCN1 CCN2 CCND1 CCNYL1 CD177 CD24 CD274 CD55 CD59 CD74 CD82 CD83 CDA CDH11 CDH16 CDK14 CDKN2B CEACAM1 CELF2 CEP135 CERCAM CFTR CGAS CHRNA4 CHST15 CHST3 CIMAP1B CITED4 CLCF1 CLDN1 CLDN6 CLIC4 CLN5 CLTB CMTM3 CNPY1 COL12A1 COL16A1 COL22A1 COL4A1 COL6A1 COL6A2 COL9A2 COXFA4L3 CPEB2 CPLX2 CPM CPXM2 CREB5 CSF1 CSF2 CSF3R CSPG4 CSRNP2 CSRP2 CTNNB1 CTSE CTSS CTTNBP2 CX3CL1 CXCL1 CXCL11 CXCL14 CXCL2 CXCL3 CXCL6 CXCL8 CXCR4 CYP20A1 CYP2B6 CYP3A7 CYP7B1 CYTH4 DAB2 DAG1 DAPL1 DAPP1 DCBLD2 DDX60 DDX60L DEGS1 DEPP1 DHCR24 DISP1 DKK1 DLX3 DNAAF9 DNAH3 DNAH5 DNAJC10 DNAJC15 DNM3 DNTTIP1 DOCK10 DPYSL3 DRAM1 DRD1 DSC2 DSG3 DST DTNA DUOX1 DUSP1 DUSP10 DUSP18 DUSP5 DYNLT3 ECE1 EDIL3 EDN1 EFNB2 EGR2 EIF4E3 ELK3 ELL2 ELMO1 EMC10 EMP3 ENPP1 ENPP2 ENPP6 EOGT EPB41L4A EPDR1 EPHA4 EPHA7 EPHB6 EPHX3 EPSTI1 ERAP1 EREG ERG28 ERRFI1 ESRRG ETNK2 ETS1 ETV1 ETV7 F3 F8 F8A1 FAABTP FABP5 FADS1 FADS2 FADS3 FAIM FAM107B FAM110B FAM167A FAM177A1 FAM222A FAM89B FAS FBXL2 FDPS FECH FERMT1 FGD6 FGF2 FGF20 FGF3 FGFBP1 FGR FILIP1L FLRT3 FMNL3 FN1 FNDC4 FOXC2 FOXF2 FOXO1 FRMD6 FRMD8 FRY FSIP2 FSTL3 GABRA2 GALNT1 GBP4 GCH1 GCNT2 GFPT2 GJA3 GJB2 GJB3 GJB4 GK GLIPR2 GLS GNA15 GNPTAB GOLGA7B GPER1 GPR137 GPR143 GPR158 GPR37L1 GPRIN1 GPRIN2 GPX2 GPX8 GRB10 GRIP1 GSC GSDME GSPT2 GSTM4 HAPLN3 HAS2 HDAC9 HDX HEATR5A HGSNAT HHLA2 HIP1 HIVEP1 HIVEP2 HLA-DRB1 HMGCS1 HMOX1 HOMER3 HOXC9 HOXD13 HSD3B1 HSD3B7 HSPA2 HSPB1 ICAM1 ICAM2 ID4 IDI1 IER5L IFI16 IFI6 IFIH1 IFIT3 IFIT5 IFNAR2 IFNGR1 IFNGR2 IGFL4 IGSF3 IKBKE IL13RA1 IL15 IL18R1 IL1A IL1B IL1RAPL1 IL23A IL2RG IL32 IL37 IL4R IL6ST INA INO80C INSC IRAK2 IRF1 ISM1 ITGA1 ITGA2 ITGA5 ITGAM ITGAV ITGB1 ITGB5 ITGB6 ITGB8 ITPRIP ITPRIPL2 JAG1 JARID2 JAZF1 JOSD2 JUN JUNB KATNAL1 KCNF1 KCNJ2 KCNK17 KCNN2 KCTD11 KIAA1549L KIF3C KIFAP3 KLC3 KLF6 KLF7 KLHDC7B KLHL29 KLHL5 KRT16 KRT17 KRT6A KRT6B KRT7 L1CAM L3MBTL4 LACC1 LACTB LAMA3 LAMB3 LAMC2 LAMP3 LAPTM5 LARGE1 LARP6 LAYN LBH LCA5 LGALS1 LGALS9 LHFPL2 LIF LIMS1 LMO4 LOXL2 LPCAT2 LPXN LRRC49 LSS LTBP1 LY9 LYN LYPD3 MAK MALL MALT1 MAMDC2 MAN1A1 MAOB MAP1B MAP3K1 MAP3K6 MAP4K4 MAP7D1 MAPK8IP1 MARCHF2 MARCHF3 MARCKS MARK1 MATN2 MBOAT2 MCOLN3 MDFI MDFIC MEDAG MEX3B MFGE8 MFHAS1 MFSD12 MICAL1 MICU3 MMD MMP1 MMP10 MMP14 MMP19 MMP7 MMP9 MORC4 MOSPD2 MPND MR1 MSANTD3 MSMO1 MSN MSX2 MTMR11 MTSS1 MVD MX1 MXRA5 MXRA7 MYBPC1 MYBPC3 MYEOV MYH15 MYO3A MYOM3 N4BP3 NABP1 NAGK NATD1 NAV3 NCEH1 NCF2 NCK1 NCKAP5 NCOA7 NDST1 NECAP2 NEDD9 NES NEURL3 NFAM1 NFE2L3 NFKB1 NFKB2 NFKBIA NFKBIE NFKBIZ NHS NIBAN1 NINJ1 NIPAL2 NMI NOCT NOG NOTUM NOX1 NOXO1 NPY4R2 NR2E3 NRCAM NREP NT5E NTN4 NUAK1 NUDT18 NUDT4 OAS1 OAS3 OASL OCIAD2 ODAM OLFM1 OLFML2A OPTN ORMDL2 OSMR OSTM1 OXTR P2RY2 P4HA2 PALLD PANX1 PAOX PAPLN PAQR5 PARD3B PARP12 PARP14 PARP3 PARP8 PAX1 PCED1B PCSK6 PDE4B PDE4D PDE6D PDGFB PDLIM4 PDLIM7 PEBP4 PGM2L1 PHLDB2 PI3 PIK3CD PIK3IP1 PINK1 PIP4K2A PIR PITPNC1 PJA1 PKIA PKIB PLA2G10 PLA2G4C PLA2R1 PLAT PLAU PLEK2 PLEKHG1 PLK2 PLPP1 PLS3 PLXNA1 PMAIP1 PMP22 PNMA1 PNMA2 PNPLA5 PODXL PON2 POU2F3 PPIC PPP1R14C PPP1R1C PPP1R36 PPP1R3G PRDM1 PRDM12 PRDM8 PRKACB PRKCG PRKD1 PROX1 PRSS3 PSAPL1 PSAT1 PSMB10 PSME2 PSTPIP2 PTAFR PTH2 PTPRM PXDC1 QPCT RAB31 RAB32 RAB8B RAB9A RAC2 RAET1L RAPH1 RASEF RASGRF2 RASSF4 RASSF9 RBMXL2 RBP1 RCAN2 RELB RFLNA RFX5 RGS2 RHBDF2 RHCG RHOB RHOQ RHOV RIGI RIPOR1 RND1 RNF19A RNF207 RNFT1 ROBO1 RRAD RSU1 RTN4R S100A10 S100A11 S100A16 S100A3 S100A4 S1PR3 SAMD9 SAMD9L SBNO2 SCD SCN1A SCNN1B SDC4 SDCBP2 SDR16C5 SEC14L2 SEMA3C SEMA5A SEMA7A SERPINA1 SERPINA4 SERPINA5 SERPINB1 SERPINB2 SERPINB5 SERPINB7 SERPINB8 SERPINB9 SERPINE2 SFN SFRP1 SGK1 SGMS2 SGPP2 SH3BGRL3 SHC2 SHFL SHH SHROOM4 SKIL SLC13A5 SLC22A4 SLC25A43 SLC27A4 SLC2A6 SLC31A2 SLC35G2 SLC38A7 SLC41A2 SLC5A1 SLC5A2 SLC5A6 SLC60A1 SLC66A3 SLC9A2 SLC9A7 SLC9A9 SLCO4C1 SMAD3 SMAD7 SMIM29 SMPDL3B SMYD2 SNAI2 SNCA SNX10 SNX21 SOCS2 SOX4 SP7 SPAG1 SPHK1 SPIB SPINK5 SPON2 SPPL2A SQSTM1 SRPX2 ST3GAL1 ST6GALNAC2 ST8SIA1 STAP2 STAT5A STEAP1 STEAP2 STK10 STMN3 STRA6 STX11 SULT1B1 SUSD1 SYK SYNGR2 SYNGR3 SYNPO SYT9 SYTL4 TAF13 TAGLN3 TAX1BP3 TBX15 TCIM TEAD2 TENM4 TFF1 TFPI TFPI2 TGFB2 TGFBR1 TGM2 THBS1 TICAM2 TJP1 TK2 TLCD5 TLR1 TLR2 TLR3 TLR4 TLR5 TM4SF1 TMCC1 TMCC3 TMEM132A TMEM140 TMEM14A TMEM154 TMEM158 TMEM163 TMEM185A TMEM278 TMEM35B TMEM37 TMPRSS13 TMPRSS2 TMPRSS4 TMSB15B TMSB4X TNC TNFAIP2 TNFAIP3 TNFAIP8 TNFRSF11B TNFRSF12A TNFRSF19 TNFRSF1B TNFRSF21 TNFRSF9 TNFSF10 TNFSF15 TNFSF4 TNIP1 TNIP2 TNN TNNC2 TP53I3 TP53INP2 TP63 TPBG TPM1 TPRG1 TRADD TRAF1 TRAF3 TRIM16 TRIM29 TRIM36 TRIM47 TRPM6 TRPS1 TSPAN11 TSPAN17 TTC22 TTC9 TTL TTYH2 TUBA1A TUBA1C TUBB2A TUBB2B TUBB3 TUBB6 TYK2 TYMP UBE2E2 UCHL3 UEVLD UGT1A1 UGT1A6 UNC13A UNC13D UPK3A UPP1 USP31 UXS1 VASH2 VCAM1 VCAN VEZT VGLL3 VIM VMP1 VNN1 WARS1 WFDC10B WFDC3 WNT10A WNT4 WNT7A XAF1 XIRP1 XKRX ZAR1 ZBED2 ZBP1 ZBTB38 ZBTB46 ZC2HC1A ZC3H12A ZC3H12C ZDHHC2 ZEB1 ZFP36L1 ZNF267 ZNF532 ZNF641 ZNF697 ZSWIM4

Column: 11_2024_1901_MOESM9_ESM.xlsx-CD_vs_CTRLs-Unnamed_0
Genes (31): ALS2CL ARHGAP8 BTBD7 CABLES1 CCDC86 CCL24 CEP72 FZD7 KLC1 KLK7 KMT2D LAMA5 LY6E MACF1 MLXIP NBPF15 PABPN1 PGF PIWIL4 PKD1 RNF213 SRRM2 STOX2 SYNGR1 SZT2 TIAL1 TMC4 TTLL3 UVSSA WSB1 ZMIZ2

Column: 11_2024_1901_MOESM10_ESM.xlsx-CD_vs_UC-Unnamed_0
Genes (174): ABCC4 ABHD14A ABO ACOX1 ACP6 ADAM20 ADH5 ADM AGPAT3 AKAP9 ALDH1A1 ALS2CL AMFR ANKHD1-EIF4EBP3 ANKRD11 ANKRD36C AQP5 ARHGDIG ARRB1 ARRDC3 ARSL ATP1B3 BCL9L BEX2 BOD1L1 BTBD19 C6orf89 CCDC146 CCDC180 CCDC86 CCL24 CCND2 CD24 CENPC CEP72 CFAP69 CHD2 CLDN2 CMC1 CREBZF CREG1 CYP2E1 D2HGDH DARS2 DDX42 DDX46 DHCR24 DNAH1 DNHD1 EIF4E3 EPHX3 ERGIC1 ESYT1 FABP5 FANCL FLOT2 FNBP4 FURIN FZD7 GABRE GDA GIPR GMPR GOLGA4 GPRC5B GSE1 GSTM4 GXYLT2 HECTD4 HES1 HLA-B HNRNPD ID4 IER5L IGFBP1 ITGA1 JAK1 JOSD2 KDM7A KIF3C KLK7 KMT2D KTN1 LAMA5 LBH LMCD1 LRRFIP1 LUC7L2 LUC7L3 MAN1A1 MARCKS MEX3D MFGE8 MFSD12 MLXIPL MORC4 MREG MXRA7 MYADM MYLK MYSM1 NCOR2 NOTCH2NLC NPIPB11 NPIPB12 NPIPB4 NT5DC2 OAT OBSCN OLFM4 PAQR6 PAXBP1 PDIA2 PGD PHIP PIWIL4 PLA2R1 PNISR POM121 PPIG PPP1R13L PROM1 RBAK RBM15B RBM33 REV1 RPS9 RRAGA SCAP SCFD1 SEC61A2 SETD5 SFSWAP SGK2 SLC44A3 SNPH SPAG9 SPICE1 SPRED2 SRI SRRM2 SRSF11 ST3GAL4 ST6GALNAC2 TCF7L2 TLN1 TM7SF2 TMC4 TMEM150C TMEM176A TMEM176B TMEM248 TNFRSF9 TRIM22 TRPM5 TSHZ2 TTC17 TTLL3 TUBA1C UBE2V1 UBXN2A ULK1 UVSSA VAMP2 VAV3 VIL1 WFDC2 WSB1 ZC3H6 ZNF519 ZNF630 ZNF701 ZNF782 ZNF875
